Paper: PMC13627286
Source: Rummagene, which extracts columns of genes from supplementary tables. Genes are given as human symbols even where the study used another organism, and not in the table's order.

Column: v1.xml-Table_1-Biomarker
Genes (6): CCNE1, CDH6, CLDN6, ERBB2, TACSTD2, TBCE
